Paper: PMC6599435
Source: Rummagene, which extracts columns of genes from supplementary tables. Genes are given as human symbols even where the study used another organism, and not in the table's order.

Column: 97320630015269.nxml--Gene_Symbol; 97320630015269.nxml--Gene_Target_ID
Caption: The results of the study are summarized in **Table 1**  Upstream regulators and the corresponding target genes observed in Lynch syndromeMBD4PTTG1CHI3L1TP53MYCFBLN2CCNA1IL18SRSF6PDGFDSP3E2F1EGLN1KRASF3Cpla2IL17ASP1MLH1IL18BPLDLCYP4F2HOXB7S100A7NFkB (complex)miR-150-5p (and other miRNAs w/seed CUCCCAA)SERPINB5HHEXmir-155METNREPRLN2PI3K (family)CBX4APEX1ALOX12PAEPAngio tensin II receptor type 1HMOX1TP73FOXM1RASVHLSMAD7Histone h4HTATIP2RELAIL15IL4miR-155-5p (miRNAs w/seed UAAUGCU)JUNCTSBSP4PTENBRCA1IGF2NOX4MAP2K1GNAI2STK11HGFTHBS1DRD2PAK1SPP1TEAD4miR-16-5p (and other miRNAs w/seed AGCAGCA)TGFBR2SFRP1MERTKETS1JnkSTUB1TGFB1ANGPT1Hsp27HBEGFTNFC3AR1BSGITGB2MAPK7NOTCH1KLF4EPHB4OLR1mir-21ALBHDAC1DCN
Genes (9): MSH2 TGFBR2 MLH3 MLH1 EPCAM PMS2 MSH6 FBXO11 PRSS58

Column: 97320630015269.nxml--Upstream_Regulator
Genes (76): KLF4 GNAI2 HTATIP2 SPP1 SP4 HOXB7 F3 SFRP1 JUN STK11 E2F1 MYC MAPK7 VHL MLH1 THBS1 PAEP ALB TGFBR2 ANGPT1 CHI3L1 OLR1 IL17A HGF NREP IGF2 CYP4F2 DRD2 RELA HDAC1 EGLN1 MBD4 IL4 ETS1 C3AR1 SERPINB5 IL18 CBX4 TGFB1 SRSF6 SMAD7 BRCA1 PDGFD MET IL18BP MERTK PAK1 SP1 IL15 CCNA1 HMOX1 EPHB4 APEX1 RLN2 TEAD4 TNF STUB1 PTEN DCN FOXM1 TP73 ITGB2 NOX4 S100A7 NOTCH1 CTSB HHEX MAP2K1 KRAS ALOX12 PTTG1 FBLN2 TP53 SP3 HBEGF BSG
